Source: Rummagene, which extracts columns of genes from supplementary tables. Genes are given as human symbols even where the study used another organism, and not in the table's order.

Genes (48): ABAT, ACAD8, ACADL, AFF3, ALDH3A2, ALOX15B, ANPEP, AZGP1, BCAS1, BNIP3, CHRNA2, COBL, CPE, CYB561, DBI, DCXR, DHRS7, DPP4, EHHADH, ENDOD1, EPHX2, ERP29, FAM174B, FAM3B, GNE, GNMT, GREB1, INPP4B, LIFR, MIPEP, MT1G, MT1M, MYBPC1, NANS, NCAPD3, P3H2, PCCA, PLPP6, PPP1R7, PTPRM, RAB27A, SLC2A12, SLC45A3, SLC9A2, SMS, STXBP6, TFF3, YIPF1
Column: giaf035_giga-d-24-00380_original_submission.pdf-11-Genes_in_Citrate-Spermine_Secretion_Gene_Signature; giaf035_giga-d-24-00380_revision_1.pdf-13-Genes_in_Citrate-Spermine_Secretion_Gene_Signature; giaf035_giga-d-24-00380_revision_2.pdf-13-Genes_in_Citrate-Spermine_Secretion_Gene_Signature

Genes (48): ABHD2, ACAA1, ACAT2, ACP2, ACP3, ADH5, ADPGK, ALDH1A3, ANG, ANTXR2, ARG2, ARHGEF7, AUH, BAIAP2, BBS4, CD9, CHRM1, CYP2J2, DDAH1, EXTL2, FAM111A, FXYD3, GLB1L2, GLB1L3, GLUD1, GSTA4, HERPUD1, KIAA0319L, KLK4, MAGEH1, MON1B, MPPED2, PAK1IP1, RDH11, REEP5, RLN1, RNASE4, SARAF, SCIN, SELENOP, SLC1A5, SLC2A10, SLC39A10, SPDEF, TMBIM6, TMEM220, TMPRSS2, TSPAN1
Column: giaf035_giga-d-24-00380_original_submission.pdf-12-MT1F; giaf035_giga-d-24-00380_revision_1.pdf-14-MT1F; giaf035_giga-d-24-00380_revision_2.pdf-14-MT1F

Genes (48): ABTB3, ACLY, ACOX3, ANXA3, CD38, CMAS, CNTNAP2, COG5, CPEB3, CREB3L4, CTBS, CYB5A, CYP2U1, FDFT1, FECH, GCNT2, GMPR, GOT2, HPGD, IL1R1, ITM2C, LMO7, LPAR3, MESP1, MRPS23, MT1E, MT1X, MT2A, NBL1, NEO1, NPNT, NSMCE1, PEBP4, PPL, PPP1R13B, PTN, RCAN3, SOCS2, SORD, ST6GALNAC1, THYN1, TRPM4, TSC22D3, TUBB2A, TUSC3, TXNDC11, VGLL3, ZNF589
Column: giaf035_giga-d-24-00380_original_submission.pdf-13-HMG20B; giaf035_giga-d-24-00380_revision_1.pdf-15-HMG20B; giaf035_giga-d-24-00380_revision_2.pdf-15-HMG20B

Genes (48): ABAT, ACAA1, ACAD8, ACAT2, ACLY, ACP3, ADH5, AFF3, ALDH1A3, ALDH3A2, ALOX15B, ANG, ANPEP, ANTXR2, ANXA3, ARG2, AZGP1, BAIAP2, BBS4, BNIP3, CD38, CD9, CHRNA2, CPE, CREB3L4, CYB561, CYB5A, DBI, DCXR, DDAH1, DHRS7, DPP4, ENDOD1, EPHX2, ERP29, FAM111A, FAM174B, FAM3B, FDFT1, FECH, FXYD3, GCNT2, GLB1L2, GLUD1, GMPR, GNMT, GOT2, GREB1
Column: giaf035_giga-d-24-00380_original_submission.pdf-15-Genes_found_in_spatial_transcriptomics_data; giaf035_giga-d-24-00380_revision_1.pdf-17-Genes_found_in_spatial_transcriptomics_data; giaf035_giga-d-24-00380_revision_2.pdf-17-Genes_found_in_spatial_transcriptomics_data

Genes (48): HMG20B, HPGD, IL1R1, ITM2C, KIAA0319L, KLK2, KLK4, LIFR, MAGEH1, MESP1, MIPEP, MON1B, MRPS23, MT1E, MT1F, MT1G, MT1M, MT1X, MT2A, MYBPC1, NANS, NBL1, NCAPD3, NPNT, NSMCE1, PAK1IP1, PEBP4, PPP1R7, PTN, PTPRM, RAB27A, RCAN3, RDH11, REEP5, RLN1, RNASE4, SLC1A5, SLC2A10, SLC2A12, SLC39A10, SLC45A3, SMS, SOCS2, SORD, SPDEF, SPINT2, ST6GALNAC1, TFF3
Column: giaf035_giga-d-24-00380_original_submission.pdf-16-HERPUD1; giaf035_giga-d-24-00380_revision_1.pdf-18-HERPUD1; giaf035_giga-d-24-00380_revision_2.pdf-18-HERPUD1

Genes (10): TMBIM6, TMEM220, TMPRSS2, TRPM4, TSC22D3, TSPAN1, TUBB2A, TUSC3, VGLL3, YIPF1
Column: giaf035_giga-d-24-00380_original_submission.pdf-17-THYN1; giaf035_giga-d-24-00380_revision_1.pdf-19-THYN1; giaf035_giga-d-24-00380_revision_2.pdf-19-THYN1

Paper: PMC12077394
